Source: Rummagene, which extracts columns of genes from supplementary tables. Genes are given as human symbols even where the study used another organism, and not in the table's order.

Genes (126): MLLT1, MLF1, PLCG1, GNAS, SRC, SYK, VAV1, MECOM, TET2, EGFR, CTCF, FLNA, LRP1B, PTK6, CDKN1B, PIK3CA, JAK3, FAT1, RANBP2, FAT3, BCL10, MAP2K4, NCKIPSD, FOXO1, ROS1, CHD4, BRCA1, DCAF12L2, RUNX1, GATA3, ERCC2, PIK3CB, HIP1, ETV6, KNL1, GOLGA5, ERBB2, HOXA13, TP53, TRIP11, BCLAF1, FGFR1, DEK, PICALM, CBLB, MYH11, RABEP1, TPR, CACNA1D, KLF6, EPHA7, NFE2L2, KIAA1549, SRSF3, SPEN, FLT4, SRSF2, MUC16, STAG1, CDH1, ASXL1, MSH2, FUBP1, HRAS, SMO, TSC1, NACA, RBM10, CBL, USP6, UBR5, EP300, FLT3, TBX3, PTEN, SMAD4, HNF1A, ATM, NUP214, MUC4, LRIG3, POLG, SF3B1, BMPR1A, MET, GRIN2A, ATR, AKAP9, NFIB, DDX6, NCOR1, FAT4, KMT2D, SMARCA4, TAL2, AMER1, MED12, NTRK1, USP44, MAP3K1, CASP8, TRRAP, PRKAR1A, LIFR, KMT2C, USP8, ARID2, AFDN, BCOR, TNFRSF14, ELF3, MYH9, CIITA, ESR1, ZNF521, CEBPA, FOXL2, SHTN1, MAP3K13, SETD1B, CTNND1, SALL4, PDE4DIP, PSIP1, FES, BCL11A
Column: NIHMS1697171-supplement-Numerical_Source_Data_for_Extended_Data_Figure_3_.csv--Gene; NIHMS1697171-supplement-Supplementary_Tables.xlsx-Table_S7-Unnamed_2
Caption: patients yielded WES data (Figure 1e shows patient samples processed on the 10x and **Supplementary Table 1**)

Genes (200): PDZK1, HSPB8, OPN3, CCN5, TUBB2B, ENDOD1, ESRP2, MINDY1, AQP3, MYBBP1A, SLC16A1, BCL2, THSD4, DYNLT3, MYC, NRIP1, TMEM164, ABHD2, ZNF185, LRIG1, SLC19A2, INPP5F, STC2, ADCY1, KAZN, TGM2, CELSR1, RETREG1, SLC39A6, SLC1A1, ADD3, KRT13, KDM4B, SEMA3B, OLFML3, FHL2, SEC14L2, SLC27A2, NBL1, IL6ST, NXT1, TOB1, SYNGR1, PAPSS2, KRT18, NHERF1, TIPARP, B4GALT1, SLC37A1, MYB, PDLIM3, PPIF, TGIF2, NADSYN1, BHLHE40, CALB2, MED24, GREB1, CXCL12, XBP1, BAG1, ISG20L2, SLC24A3, ELF3, ABAT, RPS6KA2, SOX3, MAPT, CANT1, NPY1R, REEP1, CLDN7, CCND1, GJA1, NCOR2, MAST4, PEX11A, PMAIP1, DHCR7, FLNB, SYT12, UNC119, RET, PRSS23, RHOD, KCNK5, DLC1, ELOVL2, SULT2B1, MED13L, CYP26B1, EGR3, CBFA2T3, CA12, MREG, RRP12, FDFT1, ELOVL5, ABCA3, ANXA9, MYBL1, FOXC1, AREG, FARP1, MYOF, ELF1, DHRS3, KLF10, IGF1R, MPPED2, RAB17, FASN, CELSR2, KRT19, DEPTOR, JAK2, DHRS2, KRT15, FKBP5, TTC39A, AR, IGFBP4, TIAM1, AKAP1, SLC7A2, TPD52L1, PODXL, GLA, TPBG, RASGRP1, FCMR, KRT8, SLC1A4, WWC1, IL17RB, RAB31, TFAP2C, CALCR, FKBP4, RAPGEFL1, OLFM1, CLIC3, NAV2, ADCY9, TFF1, FOS, SCNN1A, SNX24, SIAH2, KLF4, LAD1, INHBB, ALDH3B1, KCNK15, PTGES, SCARB1, CD44, ARL3, OVOL2, TMPRSS3, ABLIM1, PLAAT3, EEIG1, UGCG, PGR, GAB2, AMFR, MICB, KLK10, TSKU, MLPH, RARA, MSMB, RBBP8, ITPK1, GFRA1, SLC7A5, AFF1, TBC1D30, RHOBTB3, ASB13, BLVRB, P2RY2, MUC1, TJP3, CISH, SLC26A2, FRK, WFS1, HES1, SFN, SH3BP5, SYBU, SLC22A5, TFF3, SVIL, CHPT1, SLC2A1, HR, BCL11B
Column: NIHMS1697171-supplement-Supplementary_Tables.xlsx-Table_S13-Unnamed_1
Caption: patients yielded WES data (Figure 1e shows patient samples processed on the 10x and **Supplementary Table 1**)

Genes (200): MICB, TFAP2C, AFF1, ASS1, CISH, TIAM1, EMP2, OPN3, TPBG, GPER1, UNC13B, SORD, AGR2, ELOVL5, MOCS2, WFS1, CA12, TFPI2, DYNLT3, SLC27A2, SLC26A2, BTG3, SCARB1, SLC2A8, CCN5, BCL2, ID2, RBBP8, NPY1R, DCXR, DNAJC12, CHPT1, SFN, HSPA4L, PRLR, RNASEH2A, TPD52L1, GJB3, NRIP1, DUSP2, DNAJC1, LAMC2, CD9, ANXA9, HR, FABP5, FARP1, SULT2B1, TOP2A, HMGCS2, MYOF, SERPINA1, LSR, SGK1, CYP26B1, NAB2, ISG20, IGFBP4, STIL, SIAH2, DHCR7, PDLIM3, ST6GALNAC2, PRSS23, CACNA2D2, CCND1, COX6C, PLAC1, SCUBE2, FKBP4, KLK11, SLC1A4, IL17RB, ARL3, ALDH3A2, TOB1, KLK10, MAPK13, ACOX2, CAV1, RPS6KA2, TRIM29, FLNB, GALE, GLA, AREG, GINS2, MAPT, MEST, KCNK5, MDK, KIF20A, SLC22A5, CXCL14, TFF3, DLG5, PPIF, EEIG1, CDC20, PRKAR2B, NXT1, PCP4, FOXC1, NBL1, FRK, ALDH3B1, OVOL2, CALCR, CDH1, SEMA3B, FOS, IMPA2, NHERF1, ZFP36, KRT19, DHRS2, SERPINA5, HOMER2, PLXNB1, JAK1, XRCC3, LARGE1, CDC6, S100A9, SERPINA3, RAB31, CA2, CCNA1, CHST8, FKBP5, SLC29A1, PGR, ABHD2, TPSAB1, SCNN1A, CKB, TMPRSS3, IGSF1, PLAAT3, PTGES, SLC16A1, TJP3, ITPK1, NCOR2, CELSR2, TST, CXCL12, PDCD4, ASCL1, ABCA3, IDH2, TH, MYB, IL6ST, CPE, FGFR3, ATP2B4, GFUS, ETFB, HSPB8, CD44, FDFT1, GAL, TNNC1, SLC7A5, UGDH, OLFM1, RAPGEFL1, LLGL2, PDZK1, BLVRB, TFF1, SNX10, RET, ST14, XBP1, KLF4, CYP4F11, METTL3, NMU, SLC24A3, BAG1, PKP3, PLK4, TSPAN13, HPRT1, KRT13, LTF, PAPSS2, EGR3, CLIC3, ADD3, JAK2, PTPN6, PERP, AMFR, RABEP1, SOX3, PTGER3, BATF
Column: NIHMS1697171-supplement-Supplementary_Tables.xlsx-Table_S13-Unnamed_2
Caption: patients yielded WES data (Figure 1e shows patient samples processed on the 10x and **Supplementary Table 1**)

Genes (22): HSD3B2, HSD17B3, SRD5A1, STS, HSD17B14, HSD17B6, CYP17A1, HSD17B7, HSD17B13, CYP11B1, HSD17B8, HSD3B7, HSD11B2, CYP11B2, CYP11A1, CYP19A1, HSD17B12, HSD17B10, HSD17B1, HSD17B2, HSD17B4, HSD17B11
Column: NIHMS1697171-supplement-Supplementary_Tables.xlsx-Table_S13-Unnamed_3
Caption: patients yielded WES data (Figure 1e shows patient samples processed on the 10x and **Supplementary Table 1**)

Genes (53): MAP4K2, MAPK10, MAPK12, MAPK8IP3, MAPK6, MAPK8, MAP2K4, MAPK13, MAP4K1, MAPK15, MAP2K6, MAP4K4, MAP3K9, MAP3K21, MAP3K4, MAP2K7, MAP3K14, MAP3K10, MAP3K12, MAPK8IP1, MAP4K3, MAPK4, MAPK9, MAP3K7CL, MAP3K20, MAP3K15, MAP3K1, MAP3K3, MAPK3, MAP2K3, MAP3K19, MAPKBP1, MAPK1, MAPK1IP1L, MAP2K1, MAP4K5, MAP3K11, MAP2K2, MAPK8IP2, MAP3K7, MAPK14, MAPK11, MAPKAPK3, MAP2K5, MAP3K13, MAP3K5, MAPKAP1, MAP3K8, MAPK7, MAPKAPK2, MAP3K2, MAPKAPK5, MAP3K6
Column: NIHMS1697171-supplement-Supplementary_Tables.xlsx-Table_S13-Unnamed_4
Caption: patients yielded WES data (Figure 1e shows patient samples processed on the 10x and **Supplementary Table 1**)

Genes (17): FGFR3, ERBB4, FGFR1OP2, PRORP, ROR2, FGFR4, RORC, FGFRL1, ROR1, FGFR1, AXL, ERBB2, RORB, RORA, ERBB3, CEP43, FGFR2
Column: NIHMS1697171-supplement-Supplementary_Tables.xlsx-Table_S13-Unnamed_5
Caption: patients yielded WES data (Figure 1e shows patient samples processed on the 10x and **Supplementary Table 1**)

Genes (10): TWIST1, FOS, ALDH3B2, AKT1, TGFB1I1, ESR1, AKT3, FZD5, ESR2, JUNB
Column: NIHMS1697171-supplement-Supplementary_Tables.xlsx-Table_S13-Unnamed_6
Caption: patients yielded WES data (Figure 1e shows patient samples processed on the 10x and **Supplementary Table 1**)

Genes (44): DMTF1, ITGB6, NEO1, EEF1A1, SLC22A23, MYH9, IDH2, PTPRJ, TMEM63C, GLCE, SUMF1, GGT7, ASAH1, FGFR2, CRIM1, ROR2, GPC1, CERS6, RORA, PROM1, MYOF, MICA, ADAMTS15, COL2A1, CELSR1, TNFRSF14, ITGAV, SUSD1, ELAPOR2, SLC22A4, ADCY9, GGT1, TMEM25, TSPAN4, PTPRM, CALML5, ALCAM, CERS2, ERBB4, ACTN4, TMEM63B, PROM2, AREG, RTN4
Column: NIHMS1697171-supplement-Supplementary_Tables.xlsx-Table_S14-Unnamed_1
Caption: patients yielded WES data (Figure 1e shows patient samples processed on the 10x and **Supplementary Table 1**)

Paper: PMC8547038
